Source: Rummagene, which extracts columns of genes from supplementary tables. Genes are given as human symbols even where the study used another organism, and not in the table's order.

Genes (2311): AASS, ABAT, ABCA1, ABCD3, ABCF1, ABCG2, ABHD14A, ABHD16A, ABHD17B, ABHD5, ABR, ACAA2, ACACA, ACAD8, ACADL, ACADM, ACADS, ACBD3, ACLY, ACO2, ACOT13, ACOX1, ACP2, ACP5, ACSL1, ACSL3, ACSL4, ACSL5, ACSM4, ACSS2, ACTA2, ACTN1, ACTN2, ACTR3, ACVR2A, ACY1, ACYP1, ADA2, ADAM10, ADAM17, ADAMTS1, ADAP2, ADGRE5, ADGRG1, ADH1C, ADH4, ADH5, ADI1, ADIPOR2, ADIRF, ADM, ADM5, ADNP, ADPRH, ADSL, ADSS2, AFAP1L1, AFG2A, AFP, AGK, AGO3, AGO4, AGPAT3, AGPAT5, AGXT2, AHCY, AHCYL1, AHR, AIF1, AIFM1, AIMP1, AIMP2, AK4, AKAP10, AKAP3, AKAP9, AKIRIN2, AKR1A1, AKR1C1, AKR1C2, AKR1C3, AKR1C4, AKR1E2, AKR7A2, AKT3, AKTIP, ALAS1, ALB, ALDH1L1, ALDH2, ALDH4A1, ALDH5A1, ALG10, ALG2, ALG5, ALG9, ALOX5AP, AMBN, AMBP, AMZ2, ANAPC10, ANAPC16, ANG, ANGPT1, ANGPT2, ANGPTL3, ANGPTL4, ANKHD1, ANKMY2, ANKRD1, ANKRD10, ANKRD17, ANKRD28, ANKRD46, ANKS1A, ANPEP, ANXA1, ANXA2, AOX1, AP1M1, AP2B1, AP2M1, AP2S1, AP3B1, AP3M1, AP3S2, AP5Z1, APC, APCS, APEH, APEX1, APH1A, APOA1, APOA2, APOA4, APOA5, APOB, APOC2, APOC3, APOC4, APOE, APOF, APOM, APP, APPL1, APPL2, APTX, AQP11, AQP9, ARAF, ARF4, ARFGAP2, ARFIP1, ARG1, ARHGAP8, ARHGDIA, ARHGDIB, ARHGEF2, ARID4A, ARL1, ARL3, ARL4A, ARL4C, ARL6IP1, ARL6IP4, ARL6IP5, ARL8B, ARMC1, ARMC10, ARMC6, ARMC7, ARMH4, ARNT, ARPC1B, ARPC2, ARPC3, ARPC4, ARPC5L, ARPIN, ARPP19, ARSA, ART4, ARV1, ASB3, ASB9, ASCC1, ASGR1, ASH2L, ASNS, ASPDH, ASPN, ATF4, ATF6B, ATG10, ATG12, ATG2B, ATG4C, ATG4D, ATG5, ATG7, ATIC, ATM, ATOX1, ATP1A1, ATP1B1, ATP2A2, ATP2B1, ATP5F1A, ATP5F1E, ATP5MC1, ATP5MC3, ATP5ME, ATP5MF, ATP5MG, ATP5PD, ATP5PO, ATP6V0E1, ATP6V1G1, ATP6V1H, ATP9A, AURKA, AURKB, AUTS2, AZIN1, B3GNT5, B4GALNT2, B4GALT7, BACE1, BAG1, BAG6, BANP, BAZ1A, BBS4, BCAS1, BCAS2, BCHE, BCL10, BCL2A1, BCLAF1, BCO1, BCS1L, BDKRB2, BECN1, BEX1, BEX3, BFAR, BHLHE40, BHMT, BHMT2, BIN1, BIRC5, BIVM, BLM, BLOC1S6, BMAL1, BMI1, BMP4, BMPR2, BOLA1, BORCS7, BPHL, BPNT2, BRCC3, BRD2, BRD4, BRIX1, BSCL2, BSG, BTBD9, BTF3, BTG1, BTG2, BTG3, BYSL, BZW1, BZW2, C1QA, C1QB, C1QC, C1S, C2, C3, C4A, C4BPA, C5, C5AR1, C6, C7, C8B, C9, CA3, CABYR, CACNA2D1, CALHM6, CALM1, CALM3, CALML4, CALR, CAMK1, CAMK1D, CAMK2D, CAMK2G, CAMLG, CANX, CAPN1, CAPN10, CAPN2, CAPN7, CAPNS1, CAPZA2, CAPZB, CARD19, CASP10, CASP8, CAST, CAT, CATSPER2, CAV1, CAV2, CBR1, CBR3, CC2D1A, CCAR2, CCDC167, CCDC174, CCDC181, CCDC25, CCDC28A, CCDC59, CCDC91, CCL14, CCL19, CCL2, CCL5, CCN2, CCNB1, CCNC, CCND2, CCNE2, CCNG1, CCNY, CCPG1, CCR1, CCRL2, CCS, CCT2, CCT3, CCT5, CCT7, CD14, CD151, CD163, CD180, CD2, CD247, CD2AP, CD300C, CD302, CD36, CD38, CD4, CD40, CD46, CD47, CD48, CD52, CD55, CD58, CD5L, CD68, CD80, CD82, CD86, CD9, CDC123, CDC16, CDC23, CDC25C, CDC37, CDC42, CDC42SE1, CDH1, CDH11, CDH5, CDIP1, CDK1, CDK10, CDK2, CDK4, CDK5, CDKN1B, CDKN3, CDO1, CENPM, CENPP, CES1, CES3, CFAP20, CFAP36, CFB, CFL1, CFL2, CFLAR, CFTR, CHCHD1, CHCHD3, CHCHD4, CHI3L1, CHID1, CHKB, CHMP1A, CHMP2B, CHMP4C, CHMP5, CHORDC1, CHSY1, CHTOP, CHUK, CIDEB, CIRBP, CIRSR, CITED1, CKAP4, CKS1B, CLDN1, CLDN10, CLDN12, CLDN14, CLDN3, CLDN7, CLDND1, CLIC5, CLK1, CLMN, CLN6, CLN8, CLTC, CLU, CMBL, CMTM7, CMYA5, CNDP2, CNIH1, CNN1, CNOT2, CNPY2, CNPY3, COA7, COASY, COG4, COL1A2, COL3A1, COL5A2, COMMD10, COMMD6, COMT, COPB1, COPG2, COPS2, COPS3, COPS4, COPS5, COX10, COX17, COX5B, COX6A1, COX6B1, COX6C, COX7A1, COX7A2, COX7C, COXFA4, CP, CPA1, CPEB2, CPNE1, CPOX, CPPED1, CPQ, CPSF6, CPT1A, CPT2, CRABP1, CRAT, CREB1, CREB3, CREB3L4, CRK, CRLF3, CRP, CRYL1, CRYZ, CRYZL1, CS, CSE1L, CSK, CSNK2B, CST3, CSTB, CSTF1, CSTF3, CTCF, CTH, CTNNB1, CTNNBL1, CTSA, CTSB, CTSD, CTSH, CTSV, CTSZ, CUEDC1, CWC25, CWC27, CWF19L2, CXCL10, CXCL11, CXCL12, CXCL14, CXCL16, CXCL2, CXCL9, CYB5A, CYB5B, CYB5R1, CYBA, CYBB, CYCS, CYP19A1, CYP1A1, CYP20A1, CYP24A1, CYP26A1, CYP27A1, CYP27B1, CYP2E1, CYP39A1, CYP51A1, CYP7A1, CYRIB, CYSLTR2, CYTH2, DAB1, DAD1, DAO, DAPK2, DAPL1, DAZAP1, DBF4, DBI, DBNDD2, DCAF8, DCLRE1C, DCN, DCP1A, DCPH1, DCPS, DCTN4, DDC, DDI2, DDIT3, DDIT4, DDO, DDOST, DDRGK1, DDT, DDX39B, DDX3X, DDX46, DDX56, DECR1, DEGS1, DERL1, DES, DESI1, DESI2, DGAT1, DGAT2, DGCR8, DGKA, DHCR24, DHDDS, DHDH, DHFR, DHRS11, DHRS4, DHRS7, DHX15, DHX16, DHX58, DIABLO, DIAPH1, DICER1, DIMT1, DIO2, DIS3L2, DKC1, DLAT, DLD, DLK1, DLL4, DMAP1, DMD, DMP1, DNAJA1, DNAJB1, DNAJB11, DNAJC14, DNAJC19, DNAJC3, DNAL4, DNASE1L1, DNASE2, DNMT1, DNMT3A, DNPEP, DNTTIP2, DOK1, DOK2, DPH3, DPH5, DPM1, DPM2, DPP4, DPY30, DPYD, DSTN, DUSP6, DYNC1I2, DYNC1LI2, DYNC2LI1, DYNLL1, DYNLRB1, DYNLT1, EAF1, EBI3, EBP, ECH1, ECHS1, ECI1, ECI2, EDNRB, EEF1A1, EEF1B2, EEF1E1, EFEMP1, EGFR, EHMT2, EIF1AX, EIF1B, EIF2AK2, EIF3D, EIF3I, EIF3L, EIF4A1, EIF4A2, EIF4A3, EIF4E2, EIF4EBP1, EIF4EBP3, EIF4G1, EIF4H, EIF6, EIPR1, ELAC2, ELAVL1, EMC4, EMC7, EMG1, EMP3, ENG, ENHO, ENO3, ENOPH1, ENOSF1, ENPEP, ENSA, ENTPD1, ENY2, EPAS1, EPCAM, EPHX1, EPHX2, ERCC1, ERG, ERG28, ERGIC2, ERH, ERLIN2, ERP44, ESD, ETFA, ETFB, ETS1, ETV5, EVL, EWSR1, EXOSC5, EXOSC7, EXTL2, EZH1, F10, F12, F2, F2R, F5, F7, F8, F9, FAAH, FABP1, FABP3, FABP4, FABP5, FADD, FADS6, FAIM, FAM107A, FAM110D, FAM131A, FAM162A, FAM177A1, FAM193B, FAM204A, FAM234B, FAM32A, FAM76A, FASN, FASTK, FASTKD4, FAT1, FAU, FBN1, FBP1, FBXO21, FBXO32, FBXO34, FBXO6, FBXO7, FBXO9, FCER1G, FCGR2B, FCGR3A, FCGRT, FCN2, FDFT1, FDPS, FDX1, FDXR, FGB, FGF21, FGFR2, FGG, FGL2, FH, FHL1, FHL3, FHL5, FIBP, FIG4, FKBP10, FKBP14, FKBP1A, FKBP3, FKBP4, FKBP5, FKBP9, FLVCR2, FMO1, FNTB, FOLR2, FOLR3, FOS, FOXN3, FOXO1, FOXP2, FOXRED1, FPGT, FRA10AC1, FRS2, FRZB, FSCN1, FST, FTH1, FTL, FTSJ1, FUBP3, FUCA1, FUNDC2, FUS, FUT1, FUT2, FUT8, FYN, FZD6, G3BP1, GABARAP, GABARAPL1, GADD45A, GADD45G, GAL3ST1, GALC, GALM, GALNS, GALP, GANAB, GAPDH, GAS2L1, GATA3, GATA6, GATM, GBA1, GBA2, GBP1, GBP2, GCHFR, GDI2, GEMIN8, GFPT1, GGT1, GGTA1, GHITM, GHR, GINS3, GJA1, GJA4, GJC1, GK, GLA, GLI2, GLRX, GLRX2, GLRX3, GLTP, GLUD1, GLUL, GMFB, GMPPA, GMPPB, GNAI1, GNAI2, GNAI3, GNAS, GNB1L, GNG12, GNLY, GNMT, GNPDA1, GNPNAT1, GOLT1B, GON7, GOT1, GOT2, GPANK1, GPAT4, GPATCH2L, GPATCH4, GPD1, GPHN, GPI, GPN3, GPNMB, GPR4, GPX1, GPX3, GPX4, GRAMD2B, GRB10, GRB2, GRK2, GRN, GSK3A, GSK3B, GSKIP, GSS, GSTA1, GSTA2, GSTA4, GSTK1, GSTM3, GSTO1, GSTZ1, GTF2E2, GTF2F2, GTF2H2, GUCY1A1, GUCY1B1, GUCY2C, GUSB, GYS1, GYS2, H1-2, H2AZ1, H2BC5, H3-3A, HAAO, HABP2, HABP4, HACE1, HACL1, HADH, HADHA, HADHB, HAO1, HAUS1, HAUS2, HAUS4, HBB, HBP1, HCST, HDAC3, HDDC3, HEBP1, HES1, HEXA, HEXB, HHEX, HIF1A, HIGD2A, HILPDA, HINT2, HK1, HMBS, HMGA1, HMGB1, HMGB2, HMGCR, HMGCS2, HMGN2, HMGN3, HMOX2, HNF1A, HNF1B, HNF4A, HNMT, HNRNPA1, HNRNPAB, HNRNPC, HNRNPH3, HNRNPK, HNRNPM, HOGA1, HOMER1, HOPX, HOXA5, HP, HPD, HPGD, HPRT1, HPS3, HPS5, HPSE, HPX, HRG, HSBP1, HSD11B1, HSD17B13, HSD17B2, HSD17B4, HSD17B7, HSD17B8, HSD3B1, HSDL2, HSF1, HSP90AB1, HSP90B1, HSPA14, HSPA6, HSPA8, HSPB1, HSPD1, HSPE1, HSPH1, HTT, HUS1, HYKK, IBA57, ICAM1, ICAM2, ICAM3, ICMT, ID1, ID2, ID3, IDH2, IDH3B, IER5, IFI30, IFI44, IFIH1, IFIT1, IFIT3, IFITM3, IFNAR1, IFNAR2, IFNGR1, IFNGR2, IFT38, IGF1, IGF2, IGFALS, IGFBP1, IGFBP2, IGFBP3, IGFBP6, IGFBP7, IGSF6, IHH, IKBIP, IL12B, IL13RA1, IL13RA2, IL16, IL18, IL27RA, IL33, IL6ST, ILRUN, IMMP1L, IMP3, ING3, INHBA, INIP, INMT, INPP1, INPP4A, INSIG1, INSIG2, INTS13, INTS3, IPO5, IRAK4, IREB2, IRF1, IRF3, IRF6, IRF7, IRF8, IRF9, IRS1, ISG15, ISG20, ITGA2, ITGAL, ITGAV, ITGB1, ITGB1BP2, ITGB2, ITGB3, ITGB5, ITIH1, ITIH2, ITIH3, ITIH4, ITM2B, IVD, IVNS1ABP, IYD, JAK1, JAK2, JAML, JMJD7, JOSD2, JPT1, JTB, JUN, JUP, KANSL2, KAT5, KAT7, KAT8, KAZALD1, KCNE3, KCNMA1, KCNS3, KCTD1, KDELR3, KDM2A, KDM5C, KEAP1, KHDRBS1, KIAA1143, KIAA1191, KIF22, KIF2A, KIT, KLF10, KLF11, KLF12, KLF15, KLF16, KLF3, KLF6, KLHDC4, KLKB1, KMO, KPNA1, KPNA2, KPNA3, KRCC1, KRT8, KRTCAP2, LACTB, LACTB2, LAMC1, LAMP1, LAMP2, LAMTOR2, LARP7, LAT2, LATS2, LBP, LCAT, LCK, LCORL, LDHA, LDHB, LEAP2, LEMD3, LEPR, LEPROT, LETM1, LGALS1, LGALS3, LGALS8, LGALS9, LHFPL2, LHPP, LHX2, LIAS, LIG3, LIMA1, LIMD2, LIMS1, LIN37, LIN52, LIN7B, LIPA, LIPC, LMAN2L, LMF2, LMNA, LMO4, LNPEP, LNPK, LONP1, LOX, LPCAT4, LPIN2, LPL, LRAT, LRP10, LRPAP1, LRRC57, LRRC59, LRRK2, LSM14A, LSM2, LSM3, LTA4H, LTB, LTBR, LTF, LY86, LY96, LYSET, LYSMD1, LYZ, MACO1, MACROD1, MACROH2A1, MADCAM1, MAGED1, MAL2, MAN1A1, MANF, MAOA, MAOB, MAP1LC3A, MAP1LC3B, MAP1S, MAP2K1, MAP2K2, MAPK1, MAPK12, MAPKAPK3, MAPKAPK5, MAPRE1, MARCHF2, MARCHF6, MARCO, MARVELD2, MARVELD3, MASP2, MAT1A, MAT2B, MBL2, MBNL3, MBOAT4, MCEE, MCL1, MCMBP, MDH1, MDH2, MDK, MDM2, ME3, MEA1, MEAF6, MECR, MED11, MED20, MED21, MED27, MED28, MED7, MEF2A, MEF2C, MEMO1, MET, METTL13, METTL17, METTL25B, METTL6, METTL9, MFF, MFN1, MGAT1, MGAT4A, MGAT4C, MGP, MGST1, MGST3, MICOS13, MICU1, MIF, MIIP, MIMS2, MIOS, MIOX, MKNK1, MLH1, MMACHC, MMD, MMGT1, MMP14, MMP2, MMP7, MMUT, MNAT1, MOB4, MOCS2, MOCS3, MON1A, MOSPD1, MOSPD2, MOSPD3, MPC1, MPDU1, MPI, MPZL2, MRC1, MRM1, MRM2, MRPL13, MRPL15, MRPL16, MRPL17, MRPL2, MRPL24, MRPL40, MRPL44, MRPL49, MRPL52, MRPL55, MRPL58, MRPS11, MRPS23, MRPS28, MRPS34, MRPS35, MRPS9, MRTO4, MS4A1, MS4A2, MS4A7, MSH2, MSI2, MSL3, MSMB, MSMO1, MSN, MSR1, MSRB1, MSTO1, MT1A, MT3, MTCH1, MTDH, MTF1, MTFMT, MTPAP, MTRF1, MTTP, MTURN, MTX1, MUC13, MX1, MX2, MXD3, MYBL2, MYC, MYCBP, MYL6, MYL9, MYO6, NAA50, NABP1, NAGPA, NAMPT, NANS, NAP1L1, NAP1L4, NAPA, NAT9, NAXD, NAXE, NCALD, NCEH1, NCK1, NCK2, NCOA1, NCOA2, NCOA3, NCOA4, NCOR2, NDEL1, NDFIP1, NDRG2, NDUFA11, NDUFA13, NDUFA6, NDUFA8, NDUFAB1, NDUFAF3, NDUFB2, NDUFB6, NDUFB8, NDUFC1, NDUFC2, NDUFS3, NDUFS5, NDUFV2, NELFCD, NELFE, NEU1, NFATC1, NFATC2, NFATC2IP, NFKB1, NFKBIA, NFKBIZ, NFS1, NFYB, NGDN, NHERF1, NHERF2, NHLRC2, NIBAN1, NIP7, NIT2, NKAP, NKG7, NLN, NLRC5, NLRP3, NME1, NME2, NME3, NNAT, NNMT, NOC3L, NOP2, NOP56, NOS3, NOTCH4, NPC1, NPC2, NPEPL1, NPL, NPR2, NQO1, NR1H3, NR1H4, NR1I2, NR1I3, NR2F2, NR3C1, NR5A2, NRAP, NRBP1, NSDHL, NSF, NSFL1C, NTAN1, NTMT1, NTMT2, NTN1, NUBP1, NUBP2, NUCB1, NUCKS1, NUDC, NUDT2, NUDT21, NUDT3, NUP93, NXF1, OAS1, OAS2, OAZ1, OAZ2, OAZ3, OCLN, ODC1, ODF2, OGFOD1, OGN, OGT, OIT3, OPTN, OSTF1, OTC, OTUB1, OXCT1, OXSR1, P4HA1, PABPN1, PAFAH1B1, PALM2AKAP2, PALMD, PAMR1, PAQR7, PAQR8, PARD6B, PARK7, PARM1, PARVG, PBK, PBX2, PCBD1, PCBP2, PCCB, PCDH7, PCED1A, PCK1, PCK2, PCLAF, PCMT1, PCNA, PDCD10, PDE3A, PDE4A, PDE4B, PDGFRA, PDHB, PDIA3, PDIA4, PDIA6, PDK1, PDK4, PDLIM1, PDLIM4, PDXK, PDZD11, PDZK1IP1, PEAK1, PEBP4, PECAM1, PEDS1, PEG10, PEMT, PERP, PES1, PET100, PEX2, PEX3, PFDN4, PFDN6, PFKFB1, PFN1, PGK1, PGLYRP2, PGRMC1, PGRMC2, PHB2, PHC1, PHF11, PHF23, PHF6, PHGDH, PHKG2, PHLDA2, PHOSPHO2, PHYH, PICALM, PIGC, PIGK, PIGP, PIGS, PIH1D1, PIK3AP1, PIK3C3, PIK3CG, PIN1, PIP4K2A, PIP5K1A, PITPNC1, PKD1, PKD2, PKIA, PLA2G12B, PLA2G7, PLAAT3, PLAC9, PLBD1, PLCD1, PLD1, PLD3, PLEKHA3, PLG, PLGRKT, PLIN2, PLIN5, PLP1, PLP2, PLPP2, PLPPR5, PLRG1, PM20D1, PMEPA1, PMM1, PMVK, PNISR, PNN, PNPLA3, PNPT1, PNRC2, POLD2, POLD3, POLR1F, POLR2H, POLR2I, POMGNT1, PON1, PON2, PON3, POR, POSTN, POU2AF1, POU2F1, POU2F2, PPAN, PPARD, PPARGC1A, PPCDC, PPIA, PPID, PPP1CB, PPP1CC, PPP1R10, PPP1R14A, PPP1R14B, PPP1R7, PPP1R8, PPP2CA, PPP2R1A, PPP2R2A, PPP2R5A, PPP2R5D, PPP2R5E, PPP3CA, PPP4R3B, PPP6C, PPP6R2, PPT2, PPWD1, PQBP1, PRAF2, PRDX2, PRDX3, PRDX5, PRDX6, PRELID1, PRELID3B, PREP, PRIM1, PRIM2, PRKAA1, PRKAA2, PRKAB1, PRKAB2, PRKAR1A, PRKAR2A, PRKCSH, PRKCZ, PRKN, PRMT5, PRMT6, PROC, PROP1, PROX1, PRPF18, PRPF3, PRPF40A, PRPS2, PRR13, PRR5, PRRG4, PRXL2A, PSEN1, PSIP1, PSMA4, PSMA5, PSMA6, PSMA7, PSMB1, PSMB10, PSMB4, PSMB6, PSMB7, PSMB8, PSMB9, PSMC1, PSMC2, PSMC5, PSMD2, PSMD4, PSME1, PSME2, PSME3, PSMF1, PSMG1, PSPH, PTBP1, PTCD3, PTCRA, PTEN, PTER, PTGES, PTGR1, PTH1R, PTMA, PTN, PTPMT1, PTPN1, PTPRA, PTRH1, PUS3, PYGL, PYGO2, QDPR, QKI, QPCTL, RAB10, RAB11A, RAB14, RAB17, RAB1A, RAB22A, RAB24, RAB32, RAB35, RAB5C, RAB6A, RAB8A, RAB9A, RABAC1, RABEPK, RABGGTB, RAC1, RACK1, RAD18, RAD51, RAD52, RAE1, RAG1, RAI14, RAMP1, RAMP2, RANBP1, RANGRF, RARRES2, RARS1, RASGEF1B, RASGRP2, RASSF4, RB1, RBFOX2, RBKS, RBM14, RBM25, RBM3, RBMX, RBMX2, RBP1, RBP4, RBP5, RCAN1, RCN2, RCSD1, RDH16, RDX, RECQL, RENBP, RESF1, RFC3, RFXANK, RGCC, RGL2, RGN, RGS2, RGS4, RHBDL2, RHEB, RHOA, RHOH, RHOT2, RIGI, RING1, RIOK1, RIT1, RMND5B, RNASE4, RNASEH1, RNASEH2B, RNASEL, RND3, RNF141, RNF181, RNF19A, RNF5, RNF7, ROMO1, RPA2, RPL10, RPL10A, RPL11, RPL13, RPL13A, RPL14, RPL15, RPL17, RPL22, RPL23, RPL26, RPL26L1, RPL29, RPL3, RPL30, RPL32, RPL35, RPL36, RPL36AL, RPL37, RPL5, RPL6, RPL7, RPL7L1, RPL9, RPLP0, RPLP1, RPLP2, RPN1, RPN2, RPP21, RPP38, RPS10, RPS11, RPS12, RPS13, RPS15, RPS16, RPS17, RPS18, RPS20, RPS21, RPS23, RPS26, RPS28, RPS29, RPS3, RPS3A, RPS4X, RPS6KA1, RPSA, RPUSD4, RRAGD, RRP36, RSAD2, RSF1, RSPO3, RSRP1, RTCA, RTF2, RTN4, RTRAF, RUVBL2, RXRB, S100A10, S100A11, S100A14, S100A16, S100A4, S100A6, S1PR2, S1PR5, SAMHD1, SAR1A, SAR1B, SAT1, SAT2, SBDS, SCAMP1, SCAMP2, SCAMP3, SCAP, SCARB1, SCARB2, SCCPDH, SCD, SCIN, SCO2, SCP2, SDC1, SDC2, SDC4, SDCBP, SDHB, SEC14L2, SEC23B, SEC24A, SEC61A1, SEC61B, SEC62, SECISBP2L, SELENOF, SELENOH, SELENOK, SELENOM, SELENOO, SELENOP, SELENOS, SELENOW, SELP, SELPLG, SEPHS2, SEPTIN2, SERF2, SERINC2, SERP1, SERPINA1, SERPINA6, SERPINA7, SERPINC1, SERPINE1, SERPINE2, SERPINF1, SERPING1, SERPINH1, SERTAD3, SET, SFT2D1, SFT2D2, SFTPA1, SFXN1, SGK1, SGMS1, SGTA, SH3BGR, SH3GLB1, SH3YL1, SHFL, SIGIRR, SIGLEC1, SIRT1, SIRT2, SIRT6, SKIC2, SLC10A7, SLC11A1, SLC15A2, SLC16A1, SLC17A1, SLC1A1, SLC22A1, SLC25A1, SLC25A15, SLC25A24, SLC25A27, SLC25A3, SLC25A39, SLC26A11, SLC27A2, SLC28A1, SLC28A3, SLC2A2, SLC2A4, SLC30A5, SLC30A7, SLC30A9, SLC31A2, SLC33A1, SLC35C1, SLC35D2, SLC35H1, SLC37A4, SLC38A2, SLC38A6, SLC39A7, SLC3A1, SLC41A1, SLC46A1, SLC46A3, SLC4A4, SLC5A10, SLC66A1, SLC6A8, SLC71A2, SLC7A1, SLC7A2, SLC7A7, SLC7A9, SLC9D1, SLCO1A2, SLCO1B3, SLIRP, SLPI, SMAD1, SMAD2, SMAD3, SMAD4, SMAD7, SMAP2, SMARCD2, SMIM19, SMIM7, SMIM8, SMN1, SMNDC1, SMTN, SMU1, SMYD2, SMYD3, SNAI2, SNAP23, SNAPC5, SNAPIN, SNRPB2, SNRPC, SNRPD2, SNRPD3, SNRPE, SNRPF, SNU13, SNX6, SOCS2, SOCS4, SOCS6, SOD1, SOD2, SORD, SOX9, SPAG7, SPARC, SPARCL1, SPAST, SPATA17, SPATA20, SPATA24, SPATA4, SPATS2L, SPCS1, SPEF2, SPG21, SPI1, SPIN1, SPNS1, SPO11, SPP1, SPP2, SPRTN, SPRY1, SPRYD3, SPRYD7, SQLE, SQOR, SREBF1, SRFBP1, SRI, SRPK1, SRRM2, SRSF1, SRSF10, SRSF11, SRSF4, SRSF6, SRSF9, SS18, SSR1, SSR3, ST3GAL1, ST3GAL4, ST6GALNAC4, ST7, ST8SIA4, STARD10, STARD3, STARD3NL, STARD4, STAT1, STAT2, STAT3, STAT5B, STAT6, STEAP4, STIM1, STMN1, STN1, STT3A, STX12, STX16, STX5, STX6, STXBP6, SUCLG1, SUDS3, SULT1A3, SULT1E1, SULT2A1, SUMF1, SUMO2, SUOX, SYAP1, SYNJ2BP, TAB1, TACC2, TACO1, TADA3, TAF11, TAF13, TAF15, TAGLN, TALDO1, TAP2, TATDN1, TBC1D10B, TBC1D20, TBCB, TBCC, TBCCD1, TBCD, TBK1, TBXAS1, TCEA1, TCEAL2, TCF19, TCP1, TDP2, TDRD10, TEAD1, TEAD4, TEPSIN, TES, TET1, TEX9, TF, TFB1M, TFIP11, TFRC, TGIF1, THAP11, THBD, THBS1, THOC6, THOP1, THRA, THRSP, THUMPD1, TICAM1, TICAM2, TIGD4, TIMP1, TIMP2, TIPE2, TJP2, TKT, TLNRD1, TLR1, TLR2, TLR3, TLR4, TLR5, TLR6, TM2D2, TMBIM6, TMCO1, TMED3, TMED5, TMED7, TMEM101, TMEM106A, TMEM126A, TMEM126B, TMEM17, TMEM171, TMEM183A, TMEM237, TMEM242, TMEM26, TMEM33, TMEM50A, TMEM51, TMEM59, TMEM63A, TMEM80, TMEM86B, TMOD3, TMPO, TMSB10, TMTC4, TMUB1, TMX4, TNFAIP8, TNFRSF1A, TNFRSF9, TNFSF10, TNFSF12, TNFSF13B, TNFSF15, TNNI3, TNXB, TOB1, TOMM34, TOMM7, TOP2A, TOP2B, TP53, TPD52, TPI1, TPM1, TPM2, TPM3, TPM4, TPMT, TPRG1L, TPST1, TPST2, TPT1, TRA2B, TRAF6, TRAP1, TRAPPC13, TRAPPC2, TRDMT1, TRIM40, TRIP13, TRMT1, TRMT10A, TRO, TRPC1, TSHZ2, TSNAX, TSPAN12, TSPAN3, TSPAN6, TSPO, TSSK4, TTL, TTR, TUBA1A, TUBA1B, TUBB, TUBB2B, TVP23B, TXN, TXN2, TXNDC15, TXNIP, TXNL1, TXNRD1, TXNRD2, TYK2, TYMS, TYROBP, TYW3, UBA52, UBAP1, UBB, UBD, UBE2B, UBE2D3, UBE2E2, UBE2I, UBE2J1, UBE2K, UBE2L3, UBE2V1, UBE2V2, UBE2W, UBE3A, UBE4A, UBL5, UBL7, UBXN8, UCHL1, UCHL3, UCHL5, UCP2, UFL1, UGP2, UGT1A6, UIMC1, UNC45A, UPRT, UQCR10, UQCRB, URM1, UROC1, UROD, UROS, USF3, USP18, USP19, USP4, USP7, UTP11, UTP3, UXS1, VAMP4, VAMP7, VAPB, VARS1, VAV1, VBP1, VCAM1, VCAN, VCL, VCP, VDAC1, VDAC3, VEGFA, VIPR1, VMO1, VNN1, VPS26B, VPS33A, VPS37B, VPS45, VPS4A, VRK1, VSIG4, VTI1B, VTN, VWF, WARS2, WASF2, WASHC1, WDFY1, WDR37, WDR45, WDR45B, WDR74, WDR83OS, WFDC1, WHR1, WIPI1, WIPI2, WNT4, WRAP73, WTAP, XBP1, XCR1, XDH, XIAP, XRCC6, XTBD1, YIF1B, YIPF3, YKT6, YWHAZ, ZBTB38, ZC3HAV1, ZC4H2, ZCCHC8, ZER1, ZFAND5, ZFP64, ZFPM2, ZHX3, ZNF181, ZNF205, ZNF217, ZNF24, ZNF346, ZNF395, ZNF526, ZNF639, ZNHIT6, ZRANB2, ZUP1
Column: 41467_2024_46032_MOESM4_ESM.xlsx-Pig_bulk_transcriptomics-Name

Paper: PMC10948770
